Source: Rummagene, which extracts columns of genes from supplementary tables. Genes are given as human symbols even where the study used another organism, and not in the table's order.

Genes (22): DPPA3, GAPDH, GBX2, CD7, KLF4, POU5F1, MEF2C, SOX17, ESRRB, ARGFX, IL6ST, SOX2, DNMT3L, KLF2, KLF17, ACTB, TFCP2L1, PRDM14, KHDC1L, BMP4, NANOG, MAP2
Column: 41598_2025_97829_MOESM3_ESM.xlsx-Sheet2-Primers_for_RT-PCR

Genes (85): CEP170, NHERF1, WNK1, BRWD1, RBM15, NUCLEOLIN, ZC3HAV1, BCLAF1, DPM1, SGO2, HGF, TMCC1, MYH14, PGRMC1, FAM184B, LUC7L, ARID2, PRP4K, PCDH17, CCDC30, ESYT3, SPTBN1, EIF5B, PRPF40A, MOSPD2, H1-10, MYH9, CFAP126, HSPG2, SLC25A25, CFL1, ANKRD11, PAPSS2, TCOF1, THRAP3, ABCA13, RPRD1A, ZNF292, GRN, SRRM2, RSL1D1, H1-5, EFNB2, IAH1, DIPK1A, SRRM1, MED15, ADCY8, IGF2BP1, MAP1B, LMNB2, GMDS, SHOX, CMYA5, EIF4G1, ASH2L, DSN1, DDB1, CFAP65, H1-4, AKAP17A, KCNT1, PPIG, FYB1, KANK1, IRF2BP2, MICALL1, FKBP15, PGK1, PPFIA3, HSP90AB1, API5, ARL6IP4, TRIM28, CCT8, AHSG, NR1D2, SACK1B, DNAH17, ILF3, SON, SRSF11, CPAP, ZNF12, SREK1IP1
Column: 41598_2025_97829_MOESM4_ESM.xlsx-Table_S5-Unnamed_4

Genes (36): CWC22, KDM2B, THRAP3, MATR3, PDHA1, AHCTF1, DDX21, SRRM2, SMARCC1, UTF1, HNRNPC, FNBP1L, ZC3H18, PRDM14, NOP2, ZNF687, PHF20, FLNA, DPPA4, HNRNPK, BCLAF1, RBM39, NOLC1, ESF1, SRRM1, NUP210, MRPS15, SRSF7, CANX, CWC25, CCDC86, PRP4K, CHAMP1, POU2F1, IGF2BP1, PSIP1
Column: 41598_2025_97829_MOESM4_ESM.xlsx-Table_S6-Unnamed_4

Genes (373): RPL17, IGF2BP1, DARS1, SSB, SREK1IP1, ARGLU1, ABCF1, EEF1G, RPS23, PRDX1, HMGA1, GAPDH, SLC16A1, MFGE8, EIF4H, RAB10, DDX6, LMNB1, EIF4G1, RPL3, H1-0, RPS14, MCM7, PHF3, RPS28, PRDX6, HRNR, FUS, STOML2, KCNT1, PCMT1, RPL15, DDX46, RPS8, H1-10, RAB35, RPS9, PSMD11, CCDC174, XKR8, ALDOA, CKAP4, CLIC4, PGAM5, YJU2B, ESYT3, TPM4, SLC25A25, PRP4K, PSMD3, IGF2BP3, LYAR, RPL12, SALL2, TRIM21, RPLP2, AASS, NUCLEOLIN, UGP2, RBM39, SNRPF, CFAP65, SHROOM3, PFAS, HNRNPL, MED15, RACK1, RPL29, MAP1B, PRKDC, EFNB2, IRF2BP2, STK26, ENAH, RPL8, GIGYF2, CFL1, CLTC, CPAP, DSTN, EIF4B, NAT10, ENTREP3, RPL19, DYNC1H1, RIF1, HNRNPF, PSMD4, U2AF2, ACIN1, SERBP1, MYH10, ABCA13, HNRNPU, LUC7L, RPS20, PAICS, RAG1, SFRP1, RPN1, RPL37A, ELAVL1, AHSG, XRCC5, HLA-B, SRSF11, RPL10, TRIM28, RPL10A, RPL36A, RPS6, ZCCHC17, FEN1, LDHB, TUFM, SVIL, FASN, KHSRP, HSPD1, HNRNPM, PKM, RPL18, PDS5A, BCLAF1, RBBP6, SHOX, FYB1, HNRNPK, FDPS, ZMPSTE24, SMC2, RPL18A, NUMA1, PFN1, SYNCRIP, UBA52, TARDBP, LUC7L2, PSMC2, SGO2, UBE3A, CLIC1, KIF20B, SRP14, WNK1, H4C1, AURKAIP1, CNOT1, ZC3HAV1, VIM, SRP9, HNRNPA0, QRICH1, DDX5, KPNA2, ANKRD2, ADSL, RPS11, RPS18, TUBB2B, ENO1, NUDCD1, CEP170, H1-5, TMCC1, C6orf47, NES, BICD1, SON, H1-2, RPL32, DDX1, ILF3, ADCY8, GNL3, PCDH17, SMC3, SMARCA4, PDIA6, LMNB2, HSPG2, MYL6, GRN, RPS13, TMEM263, RPL36AL, HSPA5, NASP, CFAP126, PARP1, GDI1, RBM15, AKAP17A, PLS3, NR1D2, MSH2, PRPF40A, NONO, TPR, ELL2, NOLC1, HSP90AA1, KPNB1, HMGB1, MDK, TCOF1, ARL6IP4, PTBP1, EPCAM, ASH2L, MYH14, SERPINH1, PGRMC1, EIF4A1, ZCCHC7, LLPH, CNN3, DIPK1A, VASP, RBPMS2, PSIP1, PAPSS2, DBN1, DDX47, RPL13, FKBP4, SLC2A1, PCM1, ZNF12, FAU, IPO5, PAWR, MICALL1, RPL7A, PCNP, PPIG, GMDS, KANK1, RP9, CBS, CCT8, THRAP3, FAM184B, HECTD1, TIMM50, CCN1, SACK1B, SRRM2, RPL22, ATAD3A, SYNE2, SRSF3, HNRNPC, MARCKSL1, RPL6, DDX17, HNRNPH3, RPS19, RPL28, RSL1D1, SMARCC1, RPS27A, TFRC, PDIA3, CAD, NHERF1, DPPA4, IARS1, MYO5A, NSA2, HSPA8, MOSPD2, SNRPE, DCD, DNAH17, RPL27A, SERF2, MAGED2, FGD6, CGNL1, TPM3, BRWD1, RPL24, ARID2, PPP2R2A, FTSJ3, U2AF1, UBA1, PUF60, EIF3H, CTNNA1, SIRT1, EIF5B, NUP160, HNRNPA2B1, RPRD1A, YWHAZ, MYH9, NUP93, ALB, DSN1, DNMT3B, CMYA5, CCT3, SRRM1, TXN, EIF3B, YBX1, RPL27, RPS27, ZNF292, LDHA, HGF, RPL4, RPL35A, HNRNPD, HDLBP, API5, RPL31, HSPH1, CSE1L, ANKRD11, CCDC30, PGK1, HSP90AB1, CAPZB, RPS3A, PHB2, RPL7, HSPA9, C1orf35, IAH1, HSPA4, DHCR7, AKAP12, EPRS1, RPS15, CTNND1, FLNA, RPS3, ZMYM2, EIF2S2, PABIR3, DPM1, PARK7, CP, PHGDH, SPTBN1, RRBP1, SREBF2, RNF213, LMNA, ITGAX, RPL23A, TJP1, EEF2, RAN, DDB1, NF2, HNRNPAB, YWHAG, XRCC6, RAVER1, RPL35, IQGAP2, FLNB, RPL37, NSUN2, ATP5PB, PPFIA3, APEX1, FKBP15, TCEA1
Column: 41598_2025_97829_MOESM4_ESM.xlsx-Table_S7-Unnamed_3

Genes (7): ATPAF2, SHROOM4, SIRT1, UBN1, POU5F1, KRT1, SLC6A2
Column: 41598_2025_97829_MOESM4_ESM.xlsx-Table_S8-Unnamed_3

Genes (14): SPINDOC, EIF4B, WDR77, SIRT1, PPHLN1, SLC4A2, PRPF38A, POU5F1, DUSP11, RBM10, GREB1L, BCLAF1, THRAP3, SLC2A13
Column: 41598_2025_97829_MOESM4_ESM.xlsx-Table_S9-Unnamed_4

Paper: PMC12045964
